Gene lists read by software from the paper's tables and supplementary files (Rummagene). Names were converted to human gene symbols, whatever the organism studied; row order is not kept.

Genes (6): C2 C7 C5 C4A C6 C3
Column: ECE3-15-e72428.nxml-TABLE_2-Unnamed_0; ECE3-15-e72428.nxml-TABLE_4-Clusters; ECE3-15-e72428-s001.docx-3-Clusters

Genes (7): C6 C4A C5 C9 C3 C2 C7
Column: ECE3-15-e72428-s001.docx-0-Cluster_j

Genes (8): C4A C12orf57 C3 C5 C7 C6 C9 C2
Column: ECE3-15-e72428-s001.docx-0-Cluster_j_1; ECE3-15-e72428-s001.docx-1-Matrix_λ_jj

Paper: PMC12600032
